Paper: PMC7724088
Source: Rummagene, which extracts columns of genes from supplementary tables. Genes are given as human symbols even where the study used another organism, and not in the table's order.

Column: Table_1.DOCX-0-CXCRs
Caption: of CXCR5, cg05705212 of CXCR6, and cg05693814 of CXCR7 had the highest DNA methylation (**Supplementary Figures 1, 2**)  Click here for additional data file
Genes (7): ACKR3, CXCR1, CXCR2, CXCR3, CXCR4, CXCR5, CXCR6
